Paper: PMC10644067
Source: Rummagene, which extracts columns of genes from supplementary tables. Genes are given as human symbols even where the study used another organism, and not in the table's order.

Column: main.nxml--Germ_line
Caption: showed extrahematologic phenotype fostering the suspicion of a germ line disorder with multiorgan involvement (**Table 4**)  Clinical phenotype and family history of patients with P/LP germ line, per ACMG/AMP criteria, causative of a congenital syndrome/disorderCSF3RCSF3RDDX41ELANEFANCAFANCAFANCA∗FANCAFANCGGATA1∗GATA2NF1PTPN11RPS26RUNX1∗SBDS∗SBDS∗
Genes (8): FANCG RPS26 FANCA GATA2 ELANE DDX41 NF1 PTPN11

Column: main.nxml--Congenital_S_D; main.nxml--Congenital_syndrome_disorder
Genes (7): GATA2 SRI RPS19 RUNX1 DDX41 NFASC SDS
